Source: Rummagene, which extracts columns of genes from supplementary tables. Genes are given as human symbols even where the study used another organism, and not in the table's order.

Genes (7): ALKBH5, FTO, GAPDH, METTL14, METTL3, POU5F1, TNNT2
Column: Data_Sheet_1.DOCX-0-SUPPLEMENTARY_TABLE_Supplementary_Table_1_Antibodies_for_immunofluorescence_and_western_blot_in_this_study
Caption: Leica, Germany. The primary and secondary antibodies and their appropriate dilutions are listed in **Supplementary Table 1**  Click here for additional data file

Paper: PMC8606687
